Paper: PMC9107650
Gene lists read by software from the paper's tables and supplementary files (Rummagene). Names were converted to human gene symbols, whatever the organism studied; row order is not kept.

Column: 12967_2022_3415_MOESM1_ESM.docx-0-id
Caption: studies, a total of 26 RNA modification “writers” (RMWs, including 7 m6A “writers”, 4 m**1**)  Additional file 1: Figure S1. A, Heatmap of RMWs in OS tissue from the Target dataset and GSE21257 dataset. B, GO and KEGG analyses of DEGs. Figure S2. Survival analysis of OS patients with differential expression of CSTF2, ADAR and WTAP in both TCGA and GEO datasets. Figure S3. The correlation between risk RMW expression and clinical characteristics. Figure S4. The relationship between the risk score and immune infiltration was analysed using Pearson’s correlation analysis. Table S1. Univariate Cox analysis revealed prognosis-related DEGs in the high- and low-risk groups. Table S2. The relationship between TF and prognosis-related DEGs. Table S3. Drug prediction using the CMap database
Genes (12): ALG13, BDH2, C6orf89, CD44, MRPL35, MSN, MX1, SLC6A8, SRR, TSLIG3A, ULK2, VWA8

Column: 12967_2022_3415_MOESM1_ESM.docx-1-Prognosis_related_DEGs
Genes (10): BDH2, C6orf89, CD44, MSN, MX1, SLC6A8, SRR, TSLIG3A, ULK2, VWA8

Column: 12967_2022_3415_MOESM1_ESM.docx-1-TFs
Genes (25): ATF1, ATF2, BCL3, BCL6, BRD4, DYRK1A, EGR2, EHMT2, FOXO3, HSF2, LYL1, MAZ, MEF2A, NCAPG, PBX1, PIAS1, RBL2, RCOR1, RNF2, RXRA, SMAD1, SMAD3, TCF12, TRIM28, USF1
